Paper: PMC11002805 (part 1 of 3)
Gene lists read by software from the paper's tables and supplementary files (Rummagene). Names were converted to human gene symbols, whatever the organism studied; row order is not kept.

Column: Table_5.XLSX-mmu-miR-134-miRTarbase
Genes (23): CCDC91, CHRDL1, CMTM3, CREB1, CYSLTR1, DCX, EHBP1L1, EVI2B, FADD, GNAO1, LIMK1, LRTM2, NANOG, NR5A2, PRKD3, PRRC2B, PUM2, RUNX1T1, SHC4, SNAI2, SOX2, TMEM167A, TRPM3

Column: Table_5.XLSX-mmu-miR-134-result
Genes (9): CHRDL1, CREB1, DCX, GNAO1, LIMK1, NR5A2, RUNX1T1, TMEM167A, TRPM3

Column: Table_5.XLSX-mmu-miR-141-5p-miRTarbase
Genes (31): ADPRM, CCDC110, DEFB121, DPH7, ERC2, FAM227A, FAT3, FIBIN, FKBP5, FLNB, HEPHL1, HIPK3, HNF4G, HOMEZ, LSM12, MC1R, MITF, MTMR6, MYH10, N4BP2L2, OLFM1, PPP4R2, PTEN, PTPN21, QKI, RASGRP1, SLC23A2, SMURF2, TGFB2, TLCD4, WDR70

Column: Table_5.XLSX-mmu-miR-141-5p-result
Genes (11): ADPRM, FLNB, HEPHL1, HIPK3, HNF4G, HOMEZ, MITF, PPP4R2, PTEN, SLC23A2, TGFB2

Column: Table_5.XLSX-mmu-miR-195-3p-miRTarbase
Genes (196): AASS, ABCC9, ABCE1, ABI3BP, ADAT1, ADM, AGO1, AKNA, ANGEL1, ANKRD28, AP1G1, AP1S3, APCDD1, AQP7, ARHGAP36, ARHGEF33, ARL2, ARMCX6, ATIC, BACE1, BAIAP2, BCAS2, BCL11B, BCL2, BCL2L2, BEND4, BICD1, BRAF, BRI3BP, CASS4, CBLN3, CCDC85B, CCND1, CD69, CDK6, CELF5, CHIC1, CHML, CHMP5, CHRNB2, CNGA3, CNNM3, CNOT4, COLEC12, COMMD10, COPZ1, CORO2A, CREB5, CRKL, CRTC3, DBNDD2, DDX19B, DESI2, DHDH, DLL1, DQX1, DUSP8, E2F3, ELOVL5, ELP1, ENY2, EPB41, EPS15, ERCC6, ERLIN2, FBXL17, FBXO21, FGD4, FIGN, FNDC7, FOXK1, FRMD4A, FZD3, GALNT4, HAO1, HAUS2, HEMK2, HNF1A, HSD17B7, HSPA12A, IDUA, IFFO2, IFIT1, IFNAR1, IL18R1, IL5RA, ILKAP, INTU, IRGQ, ITGA9, ITGAV, JAZF1, KCNJ10, KCNJ2, KIF3A, KLC1, KLHL31, LARS2, LLPH, LMO7, LPP, LY6G6D, LYRM7, MAP3K1, MAPK8, MAPKAP1, MKX, MMP25, MOCS3, MRPL45, NAAA, NACC2, NANS, NEBL, NHSL1, NOTCH1, NPAS3, NR2F2, NRCAM, NUCLEOLIN, OXSM, PACSIN2, PDE4C, PIGH, PIGR, PIN1, PLA2R1, PLEKHH1, POLR2L, PRDX1, PRLR, PRRX1, PSAT1, PTK6, RAB3C, RBM11, RBM48, RCAN2, RDH5, RHBDL3, RIMKLB, RNF168, RPSA, RRAD, RWDD2B, SCFD2, SENP5, SGMS2, SGPP1, SIRT1, SLC25A33, SLC35D2, SLC41A3, SLC5A3, SLC7A14, SMS, SORCS1, SORCS2, SOX14, SPAST, SPPL2A, SPSB4, SRGAP2, ST3GAL2, ST6GAL1, SUMF2, SYNRG, TACC1, TBC1D24, TCEANC, TGM5, TIFAB, TIGD3, TMEM151A, TMEM167A, TMEM245, TMEM50A, TNRC6A, TRAPPC13, TRIM2, TRPM3, TUBAL3, UBE2G1, UBE2V2, UBQLN2, UBR1, UTP23, UTP4, VSNL1, YWHAZ, ZBED4, ZBTB10, ZDHHC5, ZFHX3, ZMIZ1, ZSCAN12

Column: Table_5.XLSX-mmu-miR-195-3p-result
Genes (49): ABCC9, AGO1, ANKRD28, AP1S3, BACE1, BCL11B, BCL2, BEND4, BICD1, BRI3BP, CHIC1, COLEC12, CREB5, CRTC3, DESI2, DLL1, FGD4, FIGN, FZD3, GALNT4, HAUS2, IFFO2, INTU, ITGA9, ITGAV, LLPH, LPP, MAPKAP1, MKX, MOCS3, NEBL, NPAS3, NR2F2, PLA2R1, PRLR, PRRX1, RAB3C, SLC5A3, SORCS1, SRGAP2, ST6GAL1, TACC1, TCEANC, TRIM2, TRPM3, UBE2G1, UBQLN2, UBR1, YWHAZ

Column: Table_5.XLSX-mmu-miR-210-miRTarbase
Genes (28): ACOT2, ACVR1B, AGTRAP, BCL2, CXCL12, DMD, EFNA3, FNDC3A, FOXK1, HIF1A, IL16, INPP5D, LCP2, LEP, MBNL3, MCIDAS, NCAM1, NEUROD2, NFKB1, NPTX1, SHH, SLCO2A1, TCF7L2, TNS4, TRIM65, UBTF, UCP2, ZXDC

Column: Table_5.XLSX-mmu-miR-210-result
Genes (13): BCL2, CXCL12, EFNA3, FNDC3A, FOXK1, HIF1A, INPP5D, MCIDAS, NCAM1, NEUROD2, NPTX1, UBTF, UCP2

Column: Table_5.XLSX-mmu-miR-33-5p-TargetScan
Genes (364): ABCA1, ABHD2, ABI2, ACADSB, ADAMTS3, ADD1, ADD3, ADGRB3, ADO, ADRA2A, AFF3, AGGF1, AHCYL1, ALDH3A2, ALX4, ANKRD12, ANKRD13C, ANKRD44, ANO8, AP5M1, APBB2, ARID5B, ARK2C, ARL9, ARPC2, ASXL2, ATP11C, ATP1B1, ATP8B1, ATXN7L1, BCL11B, BEND6, BRWD3, BTBD2, BTBD3, C3orf70, CACNA1C, CACNA1D, CADM2, CADPS, CALML4, CAMK2G, CAPZB, CASC3, CCNY, CDC42BPA, CDK16, CDK6, CDR2L, CELF2, CEND1, CHN2, CILK1, CLPX, CLSTN2, CNNM1, CNTN4, CPEB2, CPEB3, CPEB4, CPT1A, CREBRF, CREBZF, CRK, CROT, CSN3, CSNK1D, CTBP2, CTNND1, DAB2IP, DACH1, DCP1A, DCUN1D1, DDX3X, DDX46, DDX5, DENND5B, DESI1, DLGAP2, DNAJB5, DNAJC15, DUSP4, DUSP6, EBAG9, EBF1, EEF1A1, EIF2S2, EIF5A2, EN2, ENTPD4, EPHA4, EPHA8, ERBIN, ESCO1, ESRRG, ETV1, FAM120A, FAM222B, FGF12, FGF14, FHIP1A, FOXP1, FRS2, FST, GABRA4, GAS1, GBX2, GDI2, GDNF, GIGYF1, GLCCI1, GPR135, GPR88, GRIK2, GRIN3A, GRM8, HADHB, HCN1, HIPK1, HIPK2, HMGA2, HMGCR, HMX3, HNRNPA2B1, HOXC13, HOXD10, HS3ST4, HUNK, HYCC2, IMPA2, IQSEC2, IRS2, ISOC2, KAT6B, KCND3, KCNJ1, KCNS2, KCTD1, KCTD16, KCTD8, KHDC4, KLF7, KLHL15, KMT2D, KMT2E, KPNA3, KPNA4, LARP4B, LDLRAD4, LIN28A, LINGO1, LRATD1, LRRC4, LRRC4C, MACROD2, MAP3K3, MAP3K7, MAP4K4, MAPK6, MBOAT2, MDGA2, MDM4, MEIS1, MEIS2, METTL9, MLLT3, MLST8, MLXIP, MMP16, MMP2, MOB1B, MORF4L1, MOSPD1, MRPL49, MRPS25, MSRB3, MTF1, NAA15, NAA30, NAV3, NCOA1, NCOA2, NCOA3, NCOA7, NDNF, NDUFB9, NEUROG2, NFIA, NFIX, NHLH2, NICN1, NIPAL4, NLGN1, NPAT, NPC1, NR4A2, NRIP1, NRXN1, NSF, NTN1, NUFIP2, NUTF2, OAF, ONECUT2, ONECUT3, PACSIN1, PANK3, PAPOLA, PAQR3, PCDH10, PCDH7, PCDHA1, PCDHA10, PCDHA11, PCDHA12, PCDHA13, PCDHA2, PCDHA3, PCDHA4, PCDHA5, PCDHA6, PCDHA7, PCDHA8, PCDHA9, PCDHAC1, PCDHAC2, PDE4D, PDE7A, PDGFRA, PDIK1L, PDPK1, PDZD8, PHF12, PI4K2A, PIAS4, PIM1, PIM3, PIP4K2C, PJA2, PLD5, PLEKHA8, PNMA2, PPP1R9A, PPP6C, PRICKLE2, PRKAA1, PSME3, PTBP3, PTGFRN, PURB, QKI, RAP2A, RBPMS2, RCVRN, REEP1, RFX3, RFX7, RGMA, RGS17, RGS7BP, RIC1, RIMBP2, RIMS2, RLIM, RND2, RNF115, RNF19B, ROBO2, ROCK1, RORA, RPGRIP1L, RUNX1T1, S1PR1, SAMD4A, SAMD8, SATB2, SCN1A, SCN8A, SEC24C, SEMA3A, SEMA7A, SEPTIN7, SETD7, SETD9, SGCD, SGIP1, SH2B3, SH3KBP1, SHANK2, SHISA5, SIM2, SKI, SKP1, SLC12A5, SLC25A25, SLC6A5, SLITRK3, SMAD7, SMARCA5, SMG1, SNRK, SNTB2, SNX2, SOCS5, SPIN1, SREBF1, SREK1, SRI, ST18, ST3GAL2, ST3GAL3, ST8SIA3, STAU2, STRBP, SUV39H1, SYNCRIP, SYT14, TANC2, TARDBP, TBC1D12, TBCEL, TCF4, TFCP2L1, TFDP2, TGFBR1, TMEM59, TMEM86A, TNKS, TOGARAM1, TOGARAM2, TRIM2, TRPM3, TSC22D2, TTC28, TTLL7, TWIST1, UBN2, UNC79, UNCX, UNK, USP32, USP47, USP6, VCAN, VPS13B, VPS35, WDFY3, WDR37, YWHAH, ZBTB46, ZC3H12C, ZCCHC14, ZDHHC3, ZFHX4, ZFP36L1, ZFPM2, ZNF24, ZNF281, ZNF292, ZNF449, ZNF496, ZNF516, ZNF804B, ZSWIM6

Column: Table_5.XLSX-mmu-miR-410-miRTarbase
Genes (144): ACBD5, AKNA, ANLN, ARHGAP11A, ARL15, ATP2B2, CACNB2, CALM1, CBX3, CCDC90B, CD69, CEACAM1, COPS7B, CREBZF, CRP, CTXN3, CXXC5, DIMT1, DLX3, EIF2S1, ELAVL4, EP300, ERC1, ETFBKMT, ETV3, FAM151B, FBXL20, FGF16, FOLH1, FSD1L, FZD1, FZD5, GOLM2, GPC6, GRHL3, H1-3, HAS2, HEXIM1, HMGB1, HOPX, HOXA11, ID2, IGFBP3, IKZF5, INTS6, ISM1, JADE1, KLF12, L3MBTL4, LARP1, LIN54, LRIG2, LRRC71, LRRTM2, LZTS3, MAP1A, MEX3B, MLLT3, MPPED2, NADSYN1, NCK2, NCKAP5L, NDNF, NF2, NFIB, NLN, NOL7, NSD3, NTRK3, NUP42, OCRL, OGA, OLR1, OSBP, PCDH20, PCSK5, PFKL, PKIB, PLAU, PLAUR, PLXNC1, PM20D2, POU4F2, PPP4R2, PPP6R1, PRRX1, PTEN, RANBP10, RASAL2, RASSF5, RBMS3, RCCD1, REEP5, RET, RNF166, RNF6, RRAGB, RUFY2, RUNX1T1, SENP3, SHH, SLC12A8, SLC35A1, SLC71A1, SLC7A11, SLC8A1, SLITRK2, SMURF2, SNX27, SORT1, SOX11, SRI, STRBP, SYNPR, SYP, TBX4, TCF21, TCF7L2, TEAD3, TENT5A, TET2, TEX12, TFAM, TIMP3, TLCD4, TMEM100, TMEM161B, TRAK2, TRPC7, TRPS1, TTC17, TTC39B, USP6NL, WNT11, WNT3, WWTR1, ZBED6, ZC3HAV1L, ZER1, ZFAND5, ZMYND8, ZNF148, ZNRF1, ZWINT

Column: Table_5.XLSX-mmu-miR-410-TargetScan
Genes (2153): A1CF, AAGAB, AARD, ABCB8, ABCC5, ABCC6, ABCD2, ABCE1, ABCG5, ABHD13, ABI2, ABLIM3, ABRAXAS1, ABTB3, ACACB, ACAP2, ACSBG1, ACSL4, ACSM4, ACTC1, ACTN4, ACTR2, ACVR1C, ACVR2B, ADAM12, ADAM8, ADAMTS1, ADAMTS13, ADAMTS18, ADAMTS5, ADAMTSL1, ADAMTSL3, ADAR, ADARB2, ADCYAP1, ADCYAP1R1, ADD1, ADD2, ADGRG5, ADGRL2, ADGRL3, ADIPOR2, ADM, ADM2, ADPRH, ADRA2C, ADRB3, AEBP2, AFF1, AFF3, AFF4, AGA, AGER, AGFG2, AHCTF1, AIDA, AIFM1, AK4, AKAP6, AKIRIN1, AKIRIN2, AKR1B10, ALDH1L2, ALDH6A1, ALG10B, ALKBH4, ALOX15B, ALS2CL, ALX4, ANAPC16, ANGPT1, ANGPT2, ANGPT4, ANGPTL3, ANKHD1, ANKIB1, ANKRD12, ANKRD26, ANKRD50, ANO5, ANTXR2, AP1G1, AP3M1, AP5M1, APAF1, APBA1, APBB2, APEX1, APOF, APPBP2, ARC, AREL1, ARFGAP1, ARFGEF2, ARHGAP24, ARHGAP32, ARHGAP36, ARHGAP39, ARHGAP5, ARHGEF15, ARHGEF4, ARHGEF6, ARID2, ARID4A, ARID4B, ARID5B, ARK2C, ARK2N, ARL1, ARL10, ARL13B, ARL14EPL, ARL5A, ARL6, ARL8A, ARMC2, ARMC8, ARPC1B, ARPC5, ARRDC3, ASAH2, ASAH2B, ASAP3, ATAD1, ATG14, ATG16L1, ATG7, ATG9B, ATN1, ATOH1, ATP11A, ATP1B2, ATP2B2, ATP2B4, ATP5F1E, ATP6V1A, ATP6V1C2, ATP8B2, ATPAF1, AVL9, AZI2, B3GALNT2, B3GALT1, B3GALT5, BACE2, BAG1, BARD1, BAZ2A, BAZ2B, BBS7, BCAS3, BCAT1, BCL11B, BCL2L11, BCL2L14, BCL2L2, BCL9L, BCLAF1, BDNF, BECN1, BEND3, BEND4, BEND7, BEST4, BET1L, BFAR, BHLHE40, BICRAL, BLTP3A, BMF, BMP5, BMPER, BMPR2, BNC2, BORCS7, BPNT2, BRCC3, BRD4, BRPF3, BRS3, BRSK2, BRWD1, BRWD3, BSDC1, BSPRY, BTAF1, BTBD3, BTD, BTF3L4, BTG3, BTLA, BTN2A1, BTN2A2, BTN3A1, BZW1, C11orf52, C11orf87, C18orf32, C18orf63, C19orf67, C1QTNF6, C1QTNF7, C1orf115, C1orf21, C21orf91, C2CD2, C2orf68, C3orf70, C4orf33, C5orf63, C6orf62, CA10, CABCOCO1, CABLES2, CACNA1B, CACNA1D, CACNA1E, CACNA2D1, CACNG4, CACNG8, CADM1, CADM2, CADM4, CALHM2, CALHM5, CALM1, CALML4, CAMK2B, CAMK2N1, CAMKK2, CAND1, CAP2, CAPN12, CAPN2, CAPN7, CAPRIN1, CARF, CARM1, CASC3, CASK, CASQ2, CAVIN1, CBFB, CBL, CBLL1, CBX3, CBX5, CBX6, CBX7, CCDC107, CCDC116, CCDC160, CCDC169-SOHLH2, CCDC177, CCDC25, CCDC43, CCDC6, CCDC68, CCDC69, CCDC85A, CCDC87, CCK, CCL18, CCN5, CCNT1, CCNT2, CCT2, CCT4, CD200, CD248, CD28, CD2AP, CD38, CD40LG, CD47, CDC14A, CDC42BPA, CDC42EP3, CDC7, CDCA2, CDH11, CDH12, CDH13, CDH2, CDH6, CDHR2, CDK13, CDK14, CDK17, CDK18, CDK19, CDK8, CDKN2AIP, CDON, CDRT4, CDS1, CDS2, CDV3, CDX4, CDYL2, CEACAM19, CEBPG, CELF2, CEMIP, CEP128, CEP350, CEP41, CEP43, CEP57, CEP63, CEP85L, CEP89, CEP97, CERS3, CERS6, CETN3, CFAP20, CFAP263, CFAP418, CFAP61, CFAP95, CGNL1, CGREF1, CHCHD5, CHD2, CHD7, CHD9, CHIC2, CHP1, CHRM2, CHRNA2, CHST11, CHST15, CHST3, CIAO2A, CIBAR1, CIITA, CILK1, CIMIP2C, CINP, CLASP1, CLASP2, CLCA2, CLCN4, CLDN10, CLEC16A, CLEC4E, CLEC7A, CLIP4, CLMN, CLOCK, CLSPN, CLSTN2, CLSTN3, CMKLR1, CNBD2, CNNM1, CNOT1, CNOT2, CNOT7, CNRIP1, CNTN4, CNTNAP1, COA4, COA5, COBLL1, COL12A1, COL14A1, COL19A1, COL4A3, COL8A1, COLEC10, COLQ, COPS2, COPS7B, COQ8A, COQ9, CORO2A, COX20, CPA3, CPEB1, CPEB3, CPEB4, CPED1, CPNE8, CPSF6, CR1, CREB1, CREB3L3, CREB5, CREBBP, CREBRF, CRISPLD2, CRK, CRLF1, CRYBB1, CRYBG3, CSF1, CSF2, CSNK1A1, CSNK1G1, CSRNP3, CSTF1, CSTF2, CTBP2, CTIF, CTNNBIP1, CTNND1, CTSH, CTSL, CUL4A, CXADR, CXCL13, CXCR5, CYB5R3, CYCS, CYFIP1, CYLD, CYP1B1, CYP2U1, CYP51A1, CYP8B1, CYTIP, DACT1, DAGLA, DAP, DBT, DCAF5, DCANP1, DCBLD2, DCC, DCDC2, DCDC2B, DCP2, DCPH1, DCUN1D1, DCUN1D2, DCUN1D5, DCX, DDHD2, DDN, DDX11, DDX17, DDX19A, DDX52, DENND11, DENND2D, DEPDC1, DEPDC5, DGCR8, DGKA, DGKB, DGKE, DGKH, DGKI, DHCR7, DHFR, DHX32, DHX36, DHX40, DIAPH2, DICER1, DIO1, DIPK2A, DIPK2B, DISC1, DKK1, DKK2, DKK3, DLG3, DLX6, DMGDH, DMRTA1, DMRTA2, DNAAF19, DNAAF5, DNAJA4, DNAJB14, DNAJC10, DNAJC19, DNAJC9, DNAL1, DNASE2, DNM1, DNMBP, DNMT3A, DOK2, DPM2, DPP10, DPYD, DPYSL2, DSC2, DSEL, DST, DTNA, DTX4, DUOX1, DUOXA1, DUSP10, DUSP26, ECE2, EDA, EDA2R, EDEM1, EDNRA, EEF1AKMT3, EEIG1, EFCAB14, EFCC1, EFNA2, EFR3A, EGFR, EGLN1, EHF, EHHADH, EIF4E3, ELAPOR2, ELAVL3, ELAVL4, ELFN1, ELK1, ELK3, ELMO2, ELMO3, ELMOD2, ELOVL3, ELOVL6, EMCN, EMILIN2, EML5, EMP2, EMSY, ENPP1, ENPP5, ENPP6, ENTPD4, ENY2, EOLA1, EOLA2, EPB41L4A, EPB42, EPHA5, EPM2AIP1, EPN1, EPS8, EPSTI1, ERBB2, ERBB4, ERC1, ERC2, EREG, ERG, ERICH5, ERMN, ERO1A, ESCO1, ESR1, ESRRG, ETFRF1, ETS1, ETV3, ETV5, ETV6, EVA1A, EVI2A, EVX2, EXOC6B, EXT1, EYA1, EYA3, F2R, F3, FADS6, FAIM2, FAM114A1, FAM120A, FAM120C, FAM167A, FAM185A, FAM219A, FAM221B, FAM234A, FAM241A, FAM53A, FAM78A, FAM89A, FANCB, FARSB, FASLG, FBLN1, FBN1, FBRS, FBXL20, FBXO25, FBXO3, FBXO33, FBXO40, FBXO42, FCHSD2, FCMR, FCRLA, FDXR, FEM1B, FER, FERRY3, FGF10, FGF12, FGF14, FGF19, FGF22, FGF7, FGFR3, FHIP1A, FHIP2B, FHL5, FHOD3, FIBCD1, FIGN, FITM2, FKBP4, FLNA, FLRT3, FLT1, FLVCR2, FMN1, FMN2, FMNL2, FMO2, FMO3, FMOD, FN1, FNBP1, FNBP1L, FOSB, FOSL2, FOXD3, FOXD4L3, FOXD4L4, FOXD4L6, FOXF1, FOXK1, FOXL1, FOXN3, FOXO3, FOXP1, FOXP2, FOXP3, FOXQ1, FRA10AC1, FRAS1, FRAT1, FRMD4A, FRMD5, FRMD6, FRMD8, FRMPD4, FRRS1L, FSD1L, FSTL4, FSTL5, FTO, FTSJ3, FUBP1, FUNDC1, FUNDC2, FUT4, FUT9, FZD1, FZD2, FZD3, FZD5, FZD8, G3BP1, GABPB2, GABRA4, GABRB1, GABRB2, GABRG1, GABRQ, GAD1, GADD45GIP1, GALC, GALNT13, GALNT15, GAPVD1, GARIN1A, GARNL3, GARRE1, GAS2L1, GAS7, GATA6, GBX2, GCG, GDAP1, GDAP2, GDE1, GDF2, GDF6, GDF7, GDNF, GDPD4, GEMIN8, GFPT1, GHR, GID4, GJB4, GJD3, GLCE, GLG1, GLI2, GLIPR1, GLIS3, GLP2R, GLRA2, GLRB, GLRX2, GLRX5, GLUL, GMFB, GMNC, GMPPB, GNAL, GNAS, GNB4, GNG12, GNG2, GNS, GOLGA7B, GOLM2, GORAB, GORASP2, GPD2, GPR107, GPR135, GPR137B, GPR137C, GPR156, GPR161, GPR174, GPR20, GPR26, GPR27, GPR37L1, GPR61, GPR63, GPR82, GPRC5A, GRAMD1B, GRAPL, GRB10, GRHL3, GRHPR, GRIA1, GRIA2, GRID1, GRID2, GRIN2B, GRK5, GRM8, GTF2A1, GTF3C5, GTF3C6, GTPBP1, GUCY1A1, GUCY1A2, GXYLT2, GZF1, H1-0, H3-3B, H3C8, HABP4, HACD2, HACE1, HAPLN1, HAVCR1, HBEGF, HCN1, HDAC1, HDAC2, HDIP1, HEATR6, HELLS, HELZ, HEMK1, HERPUD1, HES6, HEXIM1, HFE, HHIP, HIC1, HIF1A, HIF3A, HIP1, HIPK2, HIVEP3, HLA-DOA, HLA-DQA1, HLA-DQA2, HLCS, HLF, HMGA2, HMGB1, HMGN1, HMGXB3, HMHB1, HNRNPUL2, HOOK1, HOXA11, HOXA13, HOXB13, HOXB8, HOXC12, HOXD11, HRK, HS3ST1, HS6ST3, HSD17B12, HSDL2, HSPA4L, HSPB3, HSPD1, HTR2A, HTR5A, HTRA2, ICA1, ID2, ID4, IDI1, IFIT1B, IFITM5, IFT38, IGDCC3, IGF1, IGF1R, IGF2, IGF2BP1, IGFBP5, IGLON5, IGSF10, IGSF3, IKZF1, IKZF4, IKZF5, IL12B, IL17RD, IL17RE, IL1A, IL1RAPL1, IL36RN, IL4, IL40, IL5RA, IL6ST, IL7R, IMMP2L, IMPG1, INHBA, INPP4B, INSL5, INSYN2B, INTS6, INVS, IP6K1, IPO5, IPO7, IPPK, IQCK, IRAK3, IRF1, IRS1, IRS4, ISM2, ITCH, ITGA1, ITGA11, ITGA2, ITGA6, ITGA8, ITGA9, ITGB3, ITGB6, ITGB8, ITIH5, ITPKB, ITPR2, ITPRIP, ITPRIPL1, IVNS1ABP, JAK1, JAM2, JMJD7-PLA2G4B, JMY, JPH1, KARS1, KAT2B, KAT6A, KAZALD1, KBTBD11, KCNA1, KCNA5, KCNB1, KCNC2, KCND3, KCNE3, KCNIP3, KCNJ10, KCNJ13, KCNJ3, KCNJ6, KCNK10, KCNK12, KCNK3, KCNK5, KCNMB3, KCNN3, KCNQ3, KCNQ5, KCNS2, KCNV1, KCTD1, KCTD11, KCTD12, KCTD16, KCTD9, KDELR2, KDM2A, KDM3A, KDM6A, KDM7A, KIAA0232, KIAA1549, KIAA1614, KIAA1755, KIAA1958, KICS2, KIDINS220, KIF1B, KIF21B, KIF26A, KIF26B, KIF5A, KIFC2, KIRREL1, KIT, KITLG, KLF12, KLF3, KLF6, KLF7, KLF8, KLHDC1, KLHDC7A, KLHL11, KLHL15, KLHL20, KLHL29, KLHL3, KLHL30, KLHL5, KLHL9, KLRK1, KMT2D, KPNA6, KRTAP19-5, KRTAP24-1, KRTAP4-3, KSR1, KTI12, KY, LAMA4, LANCL3, LARP6, LAS1L, LBH, LCMT2, LCOR, LCORL, LDB1, LDLR, LDLRAD4, LEMD1, LENG8, LEPROTL1, LETMD1, LGALSL, LGR4, LHFPL3, LHPP, LIMD2, LINGO4, LIPA, LMAN1, LMBR1, LMO7, LMOD1, LMTK2, LMX1A, LONRF3, LOXL3, LPAR4, LPCAT4, LPP, LRATD1, LRATD2, LRCH1, LRCH2, LRMDA, LRP3, LRP6, LRRC19, LRRC20, LRRC4, LRRC40, LRRC59, LRRC8A, LRRC8C, LRRFIP2, LRRIQ4, LSAMP, LSM12, LSP1, LTF, LXN, LYPD6, LYSMD3, LZTS3, MACIR, MAF, MAFG, MAGEE2, MAGI2, MAGI3, MALSU1, MAML1, MAML2, MAN2A2, MANEAL, MAP2, MAP2K7, MAP3K12, MAP3K2, MAP3K20, MAP3K3, MAP3K9, MAP9, MAPK10, MAPK14, MAPRE1, MAPRE2, MARCHF1, MARCHF6, MARCKS, MASP1, MAT1A, MATN2, MATR3, MAX, MBD1, MBD5, MBLAC2, MBNL2, MBNL3, MBOAT2, MCFD2, MCMDC2, MCPH1, MCTP2, MCUB, MECP2, MED10, MED13, MED13L, MED29, MEIS1, MEIS2, METAP1, METTL15, METTL8, MEX3D, MFAP3L, MFRP, MGA, MGAT1, MGLL, MICAL3, MICALL1, MINAR1, MINAR2, MINDY2, MIP, MITF, MLLT3, MLLT6, MLST8, MLXIP, MMAA, MMP1, MMP13, MMP14, MMP16, MNX1, MOB1B, MOBP, MOCS2, MON2, MORC3, MOV10, MPHOSPH9, MPP2, MPP7, MR1, MRC1, MRO, MRPL12, MRPL43, MRPL53, MRPS25, MRPS30, MRRF, MSH3, MSI2, MSL2, MT-ND5, MTDH, MTF1, MTHFD1, MTMR10, MTMR12, MTMR6, MTMR7, MTSS2, MTUS2, MTX3, MUC15, MUC19, MXD1, MXI1, MYADM, MYCBPAP, MYH9, MYLK4, MYNN, MYO1C, MYO5B, MYO6, MYO7A, MYOF, MYOT, N4BP2, NAB1, NABP1, NABP2, NAMPT, NANP, NAPB, NAPEPLD, NATD1, NAV3, NBEAL1, NCALD, NCAM2, NCAN, NCAPG, NCBP3, NCEH1, NCK2, NCKAP1, NCKAP5L, NCOA2, NDFIP2, NDNF, NDP, NDRG4, NDST1, NDST3, NDUFC1, NEDD9, NEGR1, NEK2, NEK9, NEMP1, NENF, NETO1, NEXMIF, NFAT5, NFIA, NFIB, NFKBIB, NFKBIZ, NFU1, NHLH2, NHS, NHSL2, NIPA1, NIPAL1, NIPAL2, NIPAL3, NIPAL4, NIPSNAP3A, NKAPL, NKX1-2, NKX6-2, NLGN1, NLK, NLRC5, NLRP6, NME3, NME4, NMNAT3, NMT1, NMUR1, NOC3L, NOD2, NOL4L, NOL7, NOS1, NOVA2, NPAS3, NPAT, NPPC, NPTX2, NPTXR, NPY1R, NR2C1, NR2F2, NR3C1, NRARP, NRIP1, NRIP2, NRXN3, NSFL1C, NSMF, NSUN3, NT5E, NTN1, NUBPL, NUCKS1, NUDT16, NUDT2, NUFIP2, NUMB, NYAP2, OAZ2, OCIAD2, ODAD2, OGDH, OIT3, OLFM4, OLFML3, OLIG1, ONECUT2, OPN4, ORAI2, ORMDL2, OSBP, OSBPL3, OSGEP, OSR2, OTUB2, OTUD7A, OTULINL, OTX2, OXCT1, OXSM, P2RY10, P3H1, PABPC1L, PACS1, PACSIN1, PAG1, PAGR1, PAIP2B, PAK3, PALM2AKAP2, PALS1, PAN3, PANK1, PANK2, PAPOLG, PAPPA, PAPPA2, PAQR8, PARD6G, PARM1, PARP8, PARVG, PATL1, PAWR, PAX8, PAX9, PAXBP1, PBRM1, PCARE, PCDH10, PCDH11X, PCDH18, PCDH8, PCDHB5, PCGF5, PCLAF, PCLO, PCNP, PCNX1, PCSK2, PCSK5, PCYOX1L, PCYT1A, PDAP1, PDCD6IP, PDE10A, PDE3A, PDE4D, PDE7B, PDE8B, PDGFA, PDGFB, PDGFC, PDHB, PDK1, PDK3, PDPK1, PDX1, PDXK, PDZD2, PDZD4, PEG3, PET117, PEX26, PEX5L, PGGT1B, PGLYRP2, PGM3, PGRMC2, PHACTR1, PHC3, PHEX, PHF12, PHF19, PHF21A, PHKA2, PHKG2, PHLDA1, PHLDB2, PHOSPHO1, PHOX2B, PI4K2A, PIAS2, PIGQ, PIGZ, PIK3CA, PIK3CB, PIK3IP1, PIK3R1, PIK3R3, PIM1, PITPNM3, PJA2, PKDCC, PKHD1, PKLR, PKN2, PLA2R1, PLAG1, PLAGL2, PLCG1, PLCG2, PLCXD3, PLEKHH2, PLEKHM2, PLEKHN1, PLOD1, PLOD3, PLP1, PLPP3, PLXDC2, PLXNA2, PLXNC1, PMEPA1, PMP2, PMP22, PMPCB, PMVK, PNPT1, POLG, POLR2A, POLR3G, POM121, POSTN, POU2AF2, POU2F1, POU2F2, POU2F3, POU3F3, POU4F1, POU6F2, PPAN-P2RY11, PPARG, PPARGC1A, PPARGC1B, PPAT, PPFIBP1, PPM1A, PPM1E, PPM1H, PPP1R1B, PPP1R1C, PPP1R3D, PPP1R3F, PPP1R9A, PPP2R5D, PPP3CA, PRC1, PRDM11, PRELP, PRIMA1, PRKAR2B, PRKCA, PRKCH, PRKCQ, PRKD1, PRKD3, PRLR, PRND, PRPF18, PRR12, PRR27, PRRC2B, PRRG4, PRRX1, PRXL2B, PSD2, PSD4, PSEN1, PTAR1, PTBP2, PTBP3, PTCD2, PTCH1, PTEN, PTGR1, PTN, PTP4A2, PTPDC1, PTPN13, PTPN22, PTPN4, PTPRB, PTPRD, PTPRE, PTPRF, PTPRG, PTPRN2, PTPRT, PUM2, PWP1, QKI, QPCTL, QSOX1, QTMAN, QTRT2, R3HDM4, RAB11A, RAB11FIP4, RAB11FIP5, RAB1A, RAB21, RAB23, RAB28, RAB2A, RAB33B, RAB35, RAB37, RAB3C, RAB3IL1, RAB8B, RAB9A, RABGAP1, RABL2A, RABL2B, RAD21L1, RAD23A, RAD23B, RAD9B, RAF1, RAI1, RAI14, RALGAPA1, RANBP10, RAP1A, RAPGEF2, RAPGEF4, RAPGEF6, RAPH1, RASA3, RASAL2, RASGRP3, RASSF4, RASSF7, RASSF9, RAVER1, RAVER2, RBAK-RBAKDN, RBBP9, RBKS, RBM18, RBM20, RBM26, RBM27, RBM3, RBMS2, RBMXL1, RBP2, RC3H1, RCAN1, RCN3, RCOR1, RDH10, RDX, REEP1, REEP6, RELCH, RERE, RETREG1, RETREG2, RFESD, RFFL, RFWD3, RGMB, RGS16, RGS17, RGS5, RHAG, RHBDD1, RHBDF1, RHEB, RHOBTB1, RHOBTB2, RHOH, RHOQ, RHOU, RIC8A, RILPL1, RIMKLA, RIMOC1, RIMS1, RIMS2, RMI2, RNASEH2B, RND2, RNF11, RNF115, RNF150, RNF181, RNF214, RNF224, RNF24, RNF26, RNF4, RNF44, RNPEPL1, ROBO2, ROBO4, ROCK1, ROCK2, ROM1, RORA, RORB, RPAP2, RPGRIP1L, RPL10L, RPL17-C18orf32, RPL34, RPL41, RPS15A, RPS6KA1, RPS6KA3, RPS6KL1, RRM2, RRP15, RRP7A, RSF1, RSPH10B, RSPH10B2, RTL10, RTL4, RTL5, RTN4RL1, RTTN, RUNX1T1, RUSF1, RXRG, S1PR1, SACK1A, SACK1H, SAMD10, SAMD4A, SAMD4B, SAP30L, SASH1, SASS6, SAT1, SAV1, SBNO1, SCAF11, SCAI, SCAMP4, SCAMP5, SCD5, SCN2A, SCN2B, SCN3A, SCNN1B, SCRIB, SCRN1, SCUBE3, SDC1, SDC2, SDHC, SDK2, SEC16B, SEC22C, SEL1L, SELENOT, SEMA5A, SEMA5B, SEMA6A, SENP3, SEPTIN3, SEPTIN9, SERPINB13, SERPIND1, SESTD1, SETD3, SETD5, SETD6, SF1, SF3B6, SFMBT2, SFT2D2, SGPL1, SGSM2, SH2D5, SH3BGRL2, SH3GLB1, SH3PXD2A, SH3PXD2B, SH3RF1, SH3RF3, SH3TC2, SH3YL1, SHANK2, SHC3, SHH, SHISA3, SHISA5, SHMT1, SHOC2, SHPK, SHROOM1, SHROOM4, SIDT2, SIK2, SIKE1, SIPA1, SIRAL1, SIT1, SIX1, SIX4, SIX6, SKAP2, SKIDA1, SLAMF6, SLC16A10, SLC16A6, SLC18A2, SLC19A3, SLC1A2, SLC25A12, SLC25A23, SLC25A27, SLC25A3, SLC25A37, SLC25A40, SLC25A42, SLC25A53, SLC26A2, SLC2A1, SLC2A12, SLC2A13, SLC30A1, SLC30A5, SLC35A4, SLC35B3, SLC38A2, SLC38A7, SLC41A2, SLC43A2, SLC44A1, SLC45A4, SLC5A2, SLC60A1, SLC67A2, SLC71A1, SLC7A11, SLC7A14, SLC8A1, SLC8A2, SLC9A1, SLIT1, SLIT3, SLK, SLMAP, SMAD2, SMAD4, SMAD5, SMAD6, SMAD7, SMAGP, SMDT1, SMG1, SMNDC1, SMOC1, SMPD3, SMR3B, SMTN, SMURF1, SNAPC3, SNED1, SNIP1, SNN, SNRPF, SNTB1, SNTB2, SNX13, SNX2, SNX21, SNX27, SNX30, SOAT1, SOCS4, SOCS5, SOCS7, SOHLH2, SORBS2, SORL1, SORT1, SOS1, SOX18, SOX21, SOX5, SP3, SP4, SP6, SPAG6, SPAST, SPATS2L, SPEN, SPIDR, SPIN1, SPOCD1, SPOCK2, SPOCK3, SPPL2A, SPRED1, SPZ1, SQOR, SQSTM1, SRCIN1, SRD5A1, SRGAP2, SRI, SRPX2, SRSF1, SRSF11, SRSF7, SS18L1, SSBP2, SSPN, SSR1, SSTR2, ST18, ST3GAL1, ST3GAL6, ST6GAL2, ST8SIA1, ST8SIA2, ST8SIA3, STAC, STAG2, STAMBP, STARD13, STARD5, STARD7, STAT1, STAT3, STAU2, STEAP4, STIM1, STIMATE, STK3, STK38, STON2, STOX2, STRN, STRN3, STX17, STX1A, STXBP4, STXBP5, STXBP5L, SURF4, SURF6, SUSD1, SUSD3, SUSD6, SV2B, SV2C, SYNDIG1, SYNGR3, SYNJ2BP, SYNPO2, SYNPR, SYP, SYT10, SYT14, SYT2, SYT9, SYTL3, SZT2, TAB3, TACR1, TACR2, TACR3, TAF5, TAFA1, TAFA4, TAFA5, TAGLN2, TAL1, TAT, TBC1D1, TBC1D10B, TBC1D15, TBC1D30, TBC1D4, TBC1D5, TBC1D8, TBC1D9, TBX20, TBX4, TBX5, TCEAL1, TCEAL4, TCERG1, TCERG1L, TCF12, TCF20, TCF4, TCF7L2, TEAD1, TEAD3, TEC, TENT4A, TENT5A, TENT5D, TET2, TET3, TEX14, TFAP2A, TFAP2B, TFB1M, TFCP2L1, TGFB2, TGFBR2, TGOLN2, THAP2, THG1L, THSD7A, TIAL1, TIAM1, TIFAB, TIGD6, TIMM22, TIMM8B, TIMP3, TIMP4, TIPARP, TLL1, TM2D3, TMBIM6, TMED10, TMED3, TMED4, TMED5, TMED8, TMEFF2, TMEM108, TMEM115, TMEM132B, TMEM134, TMEM135, TMEM158, TMEM170B, TMEM179B, TMEM184A, TMEM200B, TMEM201, TMEM204, TMEM220, TMEM231, TMEM236, TMEM239, TMEM25, TMEM263, TMEM266, TMEM267, TMEM37, TMEM43, TMEM52B, TMEM64, TMEM98, TMOD2, TMPRSS11E, TMTC1, TNC, TNFRSF10B, TNFRSF12A, TNFRSF13C, TNFRSF4, TNIK, TNNI1, TNPO1, TNR, TNRC18, TNRC6C, TNS4, TOGARAM2, TOLLIP, TOR1AIP2, TOR2A, TP53I11, TP53INP1, TP53INP2, TPD52L1, TPGS2, TPPP, TPRG1, TPRG1L, TRA2A, TRABD2B, TRAIP, TRAPPC3, TRERF1, TRIM2, TRIM44, TRIM68, TRIM71, TRIOBP, TRIP11, TRMU, TRNP1, TRPC3, TRPM1, TRPS1, TRPV1, TRPV3, TSHZ2, TSKU, TSLIG3B, TSPAN11, TSPAN14, TSPAN18, TSPAN9, TSR3, TTBK2, TTC13, TTC23L, TTC39A, TTC39C, TTC6, TTPAL, TUFT1, TULP4, TUT4, TVP23C, TVP23C-CDRT4, TYRP1, UBA6, UBASH3B, UBE2B, UBE2H, UBE2I, UBE2L3, UBE2T, UBE2W, UBE2Z, UBTF, UBXN11, UBXN2B, UBXN7, UCHL5, UFC1, ULK2, UMODL1, UNC5D, UNC80, UNCX, UPP2, UQCRB, URB2, URM1, USP1, USP12, USP13, USP15, USP34, USP46, USP49, USP53, USP6NL, UTS2, UTY, VAMP2, VAMP3, VANGL1, VANGL2, VASH2, VAT1L, VAV3, VCL, VCP, VCPIP1, VEGFB, VGLL1, VIL1, VIP, VIPR1, VLDLR, VPS13A, VPS13B, VPS33A, VPS37A, VSIG1, VSIG4, VSNL1, VTI1A, VWC2, VWC2L, WBP1L, WBP2NL, WBP4, WDCP, WDFY1, WDFY4, WDHD1, WDR33, WDR37, WDR44, WDR70, WDR82, WHRN, WNT11, WNT2B, WNT3, WNT5B, WNT7B, WNT8B, WNT9B, WSB1, XIAP, XKR4, XPO6, XPR1, XRN1, XRRA1, XYLT1, YAF2, YDJC, YIPF4, YME1L1, YPEL1, YTHDC2, YTHDF3, YWHAB, YWHAH, YY1, ZAN, ZBTB10, ZBTB17, ZBTB20, ZBTB35, ZBTB4, ZBTB7A, ZBTB8B, ZC2HC1C, ZC3H12C, ZC3H14, ZC3H6, ZC3H7B, ZC3HAV1, ZCCHC8, ZDBF2, ZDHHC14, ZDHHC3, ZDHHC5, ZDHHC9, ZER1, ZFAND5, ZFP28, ZFP30, ZFP82, ZFP91, ZFX, ZFYVE26, ZFYVE9, ZHX3, ZIC1, ZKSCAN1, ZKSCAN2, ZMIZ1, ZMYM4, ZMYND11, ZNF154, ZNF2, ZNF205, ZNF207, ZNF322, ZNF384, ZNF436, ZNF451, ZNF473, ZNF483, ZNF496, ZNF516, ZNF532, ZNF558, ZNF592, ZNF608, ZNF609, ZNF629, ZNF639, ZNF664, ZNF704, ZNF746, ZNF853, ZNRF1, ZNRF2, ZRANB2, ZSWIM5, ZSWIM6, ZSWIM9, ZWILCH, ZZZ3

Column: Table_5.XLSX-mmu-miR-410-result
Genes (58): ATP2B2, CALM1, CBX3, COPS7B, ELAVL4, ERC1, ETV3, FBXL20, FSD1L, FZD1, FZD5, GOLM2, GRHL3, HEXIM1, HMGB1, HOXA11, ID2, IKZF5, INTS6, KLF12, LZTS3, MLLT3, NCK2, NCKAP5L, NDNF, NFIB, NOL7, OSBP, PCSK5, PLXNC1, PRRX1, PTEN, RANBP10, RASAL2, RUNX1T1, SENP3, SHH, SLC71A1, SLC7A11, SLC8A1, SNX27, SORT1, SRI, SYNPR, SYP, TBX4, TCF7L2, TEAD3, TENT5A, TET2, TIMP3, TRPS1, USP6NL, WNT11, WNT3, ZER1, ZFAND5, ZNRF1

Column: Table_5.XLSX-mmu-miR-411-5p-TargetScan
Genes (89): ABRAXAS2, ACADSB, ADORA1, AGO1, AKAP5, AMD1, APOLD1, ASB14, ATP2B4, BNIP3, C21orf91, CALML4, CAMKK2, CAMLG, CAMSAP1, CCDC85C, CD200, CLCN5, CRTC3, CSNK1G1, CTDP1, DUSP1, EBF2, EIF4G2, ELFN1, EPC1, FAM204A, FBXL5, FNIP1, FZD4, GNAZ, GRID2, GTF2I, HNRNPUL1, IL17RB, KDM6A, KLF7, KLHL3, KPNA2, LNX1, LRIG2, LRP12, LRRC59, MAML3, MAP2K1, MAP3K1, MFRP, MMP19, MNX1, MOSMO, MPHOSPH8, MYPN, NAV3, NFATC2IP, NFE2L3, NRF1, NUDT5, PDS5A, PLA2G15, POU4F1, PPTC7, PREX1, PUM1, PXDC1, RAB10, RAB21, RANBP2, RAPGEF2, RORB, RPS6KA3, RUNX1T1, SEMA3A, SF3B3, SHANK2, SLC25A29, SLC6A4, SLCO3A1, SP1, SPRY4, SSR3, SSUH2, STIM2, TGFBR2, TRIM41, VAMP1, VPS53, WNT7A, YAF2, ZDHHC3

Column: Table_5.XLSX-mmu-miR-499-miRTarbase
Genes (14): AUTS2, CCND1, CRAMP1, FOXP2, FZD8, GPRC5B, MCL1, PBX2, PKNOX1, PPP3CA, SLC9D1, SOX6, TERF2IP, VEGFA

Column: Table_5.XLSX-mmu-miR-499-result
Genes (6): AUTS2, CRAMP1, FOXP2, FZD8, PPP3CA, SOX6
